Paper: PMC10104122
Source: Rummagene, which extracts columns of genes from supplementary tables. Genes are given as human symbols even where the study used another organism, and not in the table's order.

Column: media-1.xlsx-Table_S1-Closest_gene
Caption: 2, LPA on chromosome 6, LDLR, SUGP1, and APOE on chromosome 19 (Fig. 2g, **Table S1**)
Genes (7): APOB, APOE, CELSR2, LDLR, LPA, PCSK9, SUGP1

Column: media-1.xlsx-Table_S2-Closest_gene
Caption: 2, LPA on chromosome 6, LDLR, SUGP1, and APOE on chromosome 19 (Fig. 2g, **Table S1**)
Genes (9): AOAH, CDH7, COBLL1, EIPR1, FAM168A, IGF2R, IQSEC3, MAPT, TEKT5

Column: media-1.xlsx-Table_S4-Closest_gene
Caption: 2, LPA on chromosome 6, LDLR, SUGP1, and APOE on chromosome 19 (Fig. 2g, **Table S1**)
Genes (13): ABCG8, ABO, APOB, APOE, FADS1, HMGCR, KPNA7, LDLR, LPA, PCSK9, PSRC1, SUGP1, TRIB1
